Paper: PMC7025138 (part 12 of 13)
Gene lists read by software from the paper's tables and supplementary files (Rummagene). Names were converted to human gene symbols, whatever the organism studied; row order is not kept.

Column: mmc2.xlsx-Table_S6-Unnamed_968
Genes (9): GTF3A, IGFN1, KIF2B, MCM5, NREP, OR2M7, RPL7L1, RUFY2, TENM2

Column: mmc2.xlsx-Table_S6-Unnamed_969
Genes (10): CAMLG, CYP2C19, LRRC43, NUP155, OR2T1, SLC25A35, TSPYL2, UEVLD, USP33, ZIC1

Column: mmc2.xlsx-Table_S6-Unnamed_970
Genes (9): ATXN10, MICB, MIPOL1, SELENOP, SHC3, SLC25A22, TRAPPC2L, USP37, ZDHHC17

Column: mmc2.xlsx-Table_S6-Unnamed_971
Genes (10): ABHD14B, COL19A1, CROT, IL36R, MPPE1, OR6C3, PSMG1, SMIM21, USP13, ZFX

Column: mmc2.xlsx-Table_S6-Unnamed_972
Genes (9): DHRS9, DNAAF10, DNAH7, LYSET, NOTCH4, PRDM7, RAB3IP, RNFT1, TMEM179

Column: mmc2.xlsx-Table_S6-Unnamed_973
Genes (9): AGMO, CENPK, CNR2, POT1, PRKAR1A, SDR42E1, TEF, ZEB1, ZIC4

Column: mmc2.xlsx-Table_S6-Unnamed_974
Genes (9): BDH2, GPRIN3, KIF2B, OLAH, RELL2, SHISA6, TRPM7, VMO1, ZBTB4

Column: mmc2.xlsx-Table_S6-Unnamed_975
Genes (10): ARV1, KIF23, PLIN2, SPANXN4, SPATA3, TENM3, TMX2, USP33, USP38, ZNF268

Column: mmc2.xlsx-Table_S6-Unnamed_976
Genes (10): CASR, DLEU7, GMNN, PALLD, SH3BP1, SLC39A6, SPACA3, ZCWPW1, ZDHHC17, ZNF616

Column: mmc2.xlsx-Table_S6-Unnamed_977
Genes (9): ANKRD30BL, CNOT12, GRID2, HOXC5, PRRT4, RANBP6, ZFX, ZNF254, ZNF785

Column: mmc2.xlsx-Table_S6-Unnamed_978
Genes (10): CDH12, FBXO41, HBEGF, IL36RN, LZIC, RNFT1, SP2, ZDHHC14, ZNF213, ZNF770

Column: mmc2.xlsx-Table_S6-Unnamed_979
Genes (9): ABCF2, EIF2S1, GSTA4, KRT39, POLH, RAP2C, SLC16A12, SLC25A40, ZEB1

Column: mmc2.xlsx-Table_S6-Unnamed_980
Genes (10): CD177, CLSTN2, LRRC8B, METTL25, OR4K14, OXSM, THEMIS, TKFC, TRPM7, WNT4

Column: mmc2.xlsx-Table_S6-Unnamed_981
Genes (9): CTXN3, DUT, HAO1, KRT33B, METTL25B, SREK1, SRSF7, USP38, ZNF384

Column: mmc2.xlsx-Table_S6-Unnamed_982
Genes (10): GLP2R, GLUD2, KBTBD3, LRRC27, SLC39A6, SOWAHA, TTBK1, UBE2Z, UBR5, ZNF77

Column: mmc2.xlsx-Table_S6-Unnamed_983
Genes (9): INF2, LACTB2, RAB3A, RANBP6, RSPH10B, SLC49A4, TRIM31, ZBTB6, ZNF638

Column: mmc2.xlsx-Table_S6-Unnamed_984
Genes (10): ACSM3, AOC1, CREB3L2, MKKS, NRG1, RARRES2, SAMD15, TMED4, ZBTB38, ZNF770

Column: mmc2.xlsx-Table_S6-Unnamed_985
Genes (10): ACOX2, CACNG2, CALHM6, GTF2H4, HDDC2, MRPL57, SLC25A40, TERF2, UBE2V2, XIRP2

Column: mmc2.xlsx-Table_S6-Unnamed_986
Genes (10): CTAG2, FAM149A, FPR3, HRK, KNL1, MRM3, PAPOLA, PRORP, THEMIS, UBAP2

Column: mmc2.xlsx-Table_S6-Unnamed_987
Genes (9): CYP51A1, LCE3C, NDUFAF2, NLRP8, RBM15B, SOAT1, SREK1, UTF1, WNT8A

Column: mmc2.xlsx-Table_S6-Unnamed_988
Genes (10): ACSM5, EAPP, HAPLN1, HOXA2, IGLL1, LTV1, RPS28, TRIM13, UBR5, ZNF507

Column: mmc2.xlsx-Table_S6-Unnamed_989
Genes (10): ATP2B3, BBS12, CALCRL, CSRNP2, S1PR3, TRMT10B, VTCN1, WDR55, ZBTB6, ZNF506

Column: mmc2.xlsx-Table_S6-Unnamed_990
Genes (10): CFHR3, GRIN2D, ITGAE, SH3PXD2B, TMEM41B, TRA2B, TRIP10, WFDC9, ZBTB38, ZNF354B

Column: mmc2.xlsx-Table_S6-Unnamed_991
Genes (10): CENPL, KCNC2, LARP7, POTEC, SGSM3, TMEM8B, TNFRSF1A, UBE2V2, VPS13B, ZNF639

Column: mmc2.xlsx-Table_S6-Unnamed_992
Genes (10): ANXA1, CNTNAP3, HHATL, PAPOLA, PCOLCE, RAB35, SLC5A10, SSU72L6, TFAM, ZBTB8B

Column: mmc2.xlsx-Table_S6-Unnamed_993
Genes (10): ADGRL3, CCDC12, CMTM4, NTSR1, RNF32, SLC25A36, SOAT1, TAS1R3, THAP6, TJAP1

Column: mmc2.xlsx-Table_S6-Unnamed_994
Genes (10): FSCN1, GDPD1, HMGA2, NUCKS1, POC1A, SMNDC1, TRIM17, ZNF324B, ZNF500, ZNF507

Column: mmc2.xlsx-Table_S6-Unnamed_995
Genes (10): CSNK2A1, GNPDA1, NALCN, NLRP1, RND3, RPS6KL1, SLC38A6, UBLCP1, URI1, ZNF506

Column: mmc2.xlsx-Table_S6-Unnamed_996
Genes (9): ADPRHL1, HEXIM1, HIF1AN, PCDHGA11, PDLIM3, STAM, TMEM41B, TTPAL, ZBTB46

Column: mmc2.xlsx-Table_S6-Unnamed_997
Genes (10): COX11, FAM161B, GOLT1A, NIPA1, OLFM3, PPP1R18, VPS41, WFDC10A, ZNF639, ZSCAN22

Column: mmc2.xlsx-Table_S6-Unnamed_998
Genes (10): ATXN1, EZH2, JMJD6, MMUT, PCCA, PPWD1, RIMS4, TFAM, TMPRSS11F, TPMT

Column: mmc2.xlsx-Table_S6-Unnamed_999
Genes (10): ACTR1A, NANP, PLCL1, PPP1R1C, RANBP3, SLC25A36, SPOCK3, USP14, ZKSCAN2, ZNF564

Column: mmc2.xlsx-Table_S6-Unnamed_1000
Genes (9): AKR1C1, NUCB1, NUDT8, OSCP1, PRMT3, SLC43A2, SMNDC1, UTP6, ZNF513

Column: mmc2.xlsx-Table_S6-Unnamed_1001
Genes (10): ANKRD29, HAS1, HPR, KRTAP5-3, NLGN2, PLEKHA8, UBXN2A, URI1, WASL, ZC3H4

Column: mmc2.xlsx-Table_S6-Unnamed_1002
Genes (10): ARG1, DKK4, KATNAL1, REEP6, RPS6KA6, SETBP1, SNX18, ST6GALNAC5, STAM, UPF3B

Column: mmc2.xlsx-Table_S6-Unnamed_1003
Genes (10): BHMT2, BTF3, CARS1, MIOS, NIPA1, PACC1, SERHL2, SLC34A1, SMC5, TEAD3

Column: mmc2.xlsx-Table_S6-Unnamed_1004
Genes (10): DMWD, KRTAP10-12, NDC80, NDST1, NONO, ODF4, PPWD1, PRSS35, TPD52L3, ZFP1

Column: mmc2.xlsx-Table_S6-Unnamed_1005
Genes (10): CCDC25, IL38, MAP10, PDLIM2, PIGU, RPUSD1, TFAP2D, TMOD2, USP14, ZNF576

Column: mmc2.xlsx-Table_S6-Unnamed_1006
Genes (10): DMRTC2, DNAH10, GJB7, MTHFD1L, PIAS4, PLA2G4A, PRMT3, SPAG8, TOM1L2, VEZT

Column: mmc2.xlsx-Table_S6-Unnamed_1007
Genes (10): AGPAT3, DMC1, METTL21A, RPL35, SPTLC3, TDRD9, WASL, WFS1, WWC3, ZNF136

Column: mmc2.xlsx-Table_S6-Unnamed_1008
Genes (10): CYP26B1, GLT8D1, IKZF4, MAN1A2, MYBPC1, PEX3, THAP3, TMEM252, UPF3B, ZNF611

Column: mmc2.xlsx-Table_S6-Unnamed_1009
Genes (9): ARL6, ENPEP, KRR1, MTA2, PACC1, PIGT, TBL2, UBA5, WDR90

Column: mmc2.xlsx-Table_S6-Unnamed_1010
Genes (10): CCNE2, CIP2A, ITGA11, JUP, OR6B3, PEX11A, SLC12A2, ST3GAL5, VASH1, ZFP1

Column: mmc2.xlsx-Table_S6-Unnamed_1011
Genes (9): ABHD10, GLRA2, LDHA, OR51G2, SLC41A2, SLC68A1, TMOD2, USP39, WWP1

Column: mmc2.xlsx-Table_S6-Unnamed_1012
Genes (10): H2AC21, HPSE, JUND, MPZL3, PIGM, PRKG1, TSHR, USP21, VEZT, ZNF776

Column: mmc2.xlsx-Table_S6-Unnamed_1013
Genes (9): CDK18, LRR1, NCBP1, NFU1, OPTC, SPATA22, TMEM181, ZNF136, ZNF836

Column: mmc2.xlsx-Table_S6-Unnamed_1014
Genes (8): ARHGAP22, ARMC10, GNPNAT1, PEX3, SCRG1, SEC24D, ZDHHC8, ZNF45

Column: mmc2.xlsx-Table_S6-Unnamed_1015
Genes (10): FTHL17, KRT82, LRTM3, MPHOSPH6, MTMR9, RPH3AL, TMEM192, UBA5, ZBTB43, ZNF473

Column: mmc2.xlsx-Table_S6-Unnamed_1016
Genes (9): CRYZL1, ERVW-1, FGFR2, PCDHB13, PPFIA2, PRKAB1, SLC12A2, ZNF28, ZNF831

Column: mmc2.xlsx-Table_S6-Unnamed_1017
Genes (10): ABHD6, ADA2, CASP12, GCLM, HMGXB4, OGFOD1, P2RY2, PRKG2, ROBO3, WWP1

Column: mmc2.xlsx-Table_S6-Unnamed_1018
Genes (9): IL10RA, MAP3K12, NKAIN4, PCDHA2, PEX7, PNO1, SLC25A41, UPRT, ZNF776

Column: mmc2.xlsx-Table_S6-Unnamed_1019
Genes (10): BOD1L2, CORO6, DNAJB11, MID1, OR4N4, PANX1, PAPSS2, SGO1, SPAG16, TMEM181

Column: mmc2.xlsx-Table_S6-Unnamed_1020
Genes (10): ADAM18, CYTH2, FOXS1, HFE, LMF1, LSM2, NOP16, TAF5L, ZNF45, ZSCAN23

Column: mmc2.xlsx-Table_S6-Unnamed_1021
Genes (10): ADAMTS14, DTWD2, INSL5, LRTOMT, MEST, MTMR9, POLR1F, RGMA, TIMM22, ZNF669

Column: mmc2.xlsx-Table_S6-Unnamed_1022
Genes (9): BEAN1, GEN1, HELLS, ODAM, RXFP1, SLC4A3, YME1L1, ZNF345, ZNF831

Column: mmc2.xlsx-Table_S6-Unnamed_1023
Genes (10): CLMP, DUSP28, HMGXB4, MTHFD2L, PRELID2, SMAD9, SPAG5, TMEM245, TNFAIP3, ZNF512B

Column: mmc2.xlsx-Table_S6-Unnamed_1024
Genes (9): CD5L, DBF4, KRT25, LYPD6B, PTGR3, PTPRO, RHPN1, TNRC6A, UPRT

Column: mmc2.xlsx-Table_S6-Unnamed_1025
Genes (9): CLDN12, FOXI3, MRPL50, OR51Q1, PRRC2B, SLC35B4, SPAG16, TIMM8B, ZNF7

Column: mmc2.xlsx-Table_S6-Unnamed_1026
Genes (10): DYRK4, KRTAP27-1, NGDN, OSCAR, PPARG, RTN4R, SS18, TAF5L, XPNPEP1, ZNF615

Column: mmc2.xlsx-Table_S6-Unnamed_1027
Genes (10): ANKRD39, BNIPL, CDKN2B, GFRA2, IQCJ, PENK, POC5, POLR1F, RWDD3, XPO5

Column: mmc2.xlsx-Table_S6-Unnamed_1028
Genes (10): BRCA2, CCN6, EXPH5, NSMCE4A, SLC22A11, SWSAP1, TOR2A, ZNF345, ZNF385B, ZNF805

Column: mmc2.xlsx-Table_S6-Unnamed_1029
Genes (10): ASIP, LHX4, MFSD6L, RAD51D, SLC10A2, SLX4, TMEM131, TMEM150C, TNFAIP3, ZNF331

Column: mmc2.xlsx-Table_S6-Unnamed_1030
Genes (10): AFDN, INSC, KRABD5, LRP1B, POLB, PTGR3, RYBP, SEC14L3, TJP1, TMEM44

Column: mmc2.xlsx-Table_S6-Unnamed_1031
Genes (10): ARHGEF2, GRK5, ITGB3BP, MRPL50, NHLRC2, RFTN1, SACK1E, TMEM196, VPS13A, ZNF19

Column: mmc2.xlsx-Table_S6-Unnamed_1032
Genes (10): ASNSD1, CLTCL1, DENND2A, HMX2, HTN1, MMS22L, PCDHGA10, RPS6KB2, SS18, TPM3

Column: mmc2.xlsx-Table_S6-Unnamed_1033
Genes (9): CDC42EP1, HORMAD1, LRRC8D, PLEK, RGS8, RWDD3, TBCK, ZNF544, ZSCAN30

Column: mmc2.xlsx-Table_S6-Unnamed_1034
Genes (10): CCN6, FAM171B, MROH2B, MYOT, NMT1, OR4C13, SCN4B, UBTD2, ZDHHC1, ZNF74

Column: mmc2.xlsx-Table_S6-Unnamed_1035
Genes (10): CHAC2, GTF2B, LGR5, MAP9, STX1A, TCEAL6, TCEAL7, TOE1, ZNF331, ZNF530

Column: mmc2.xlsx-Table_S6-Unnamed_1036
Genes (10): AGR3, CLDN22, CSTF2, CTNNA3, KRABD5, MMP19, MTA3, SERPINB6, SULT1E1, TIMM23

Column: mmc2.xlsx-Table_S6-Unnamed_1037
Genes (10): BPIFB4, DNASE2, NTRK2, PDGFC, PGF, PHF24, SGCE, SYCP3, VPS13A, ZNF772

Column: mmc2.xlsx-Table_S6-Unnamed_1038
Genes (10): CLIC6, DENND2B, FGF11, KCNK1, LRIT2, MMS22L, PARPBP, PRDM5, SPICE1, ZDBF2

Column: mmc2.xlsx-Table_S6-Unnamed_1039
Genes (10): ALKBH5, DHRS11, DMAP1, KBTBD11, MFAP5, OR8B12, RCC2, VWA8, ZBTB22, ZSCAN30

Column: mmc2.xlsx-Table_S6-Unnamed_1040
Genes (10): DOK7, GNPAT, JADE2, LRCH2, PTPN2, RND1, TBCE, TEX36, TPCN2, UBTD2

Column: mmc2.xlsx-Table_S6-Unnamed_1041
Genes (10): CASC3, CEACAM7, DGCR8, DUS4L, JPT2, MAP9, NAV1, PTCHD4, RIPK1, RNF144A

Column: mmc2.xlsx-Table_S6-Unnamed_1042
Genes (10): AXL, CNP, GLRX, LRRK1, MRGPRX4, RARG, SCN5A, SERPINB6, SRPRB, ZNF449

Column: mmc2.xlsx-Table_S6-Unnamed_1043
Genes (9): CCDC172, CHRNA3, CLIC1, IL23R, RAD51AP2, SLC15A2, THADA, UTP15, ZNF772

Column: mmc2.xlsx-Table_S6-Unnamed_1044
Genes (9): KLK4, MAMLD1, MMP16, NCKAP1, PAQR6, SPICE1, SUCLA2, ZBTB37, ZNF749

Column: mmc2.xlsx-Table_S6-Unnamed_1045
Genes (10): CATSPER3, FKBP1A, KCMF1, MAGEA1, MLLT3, NEDD4, PRH2, SERPINB2, SERPINB3, VWA8

Column: mmc2.xlsx-Table_S6-Unnamed_1046
Genes (10): GJC3, MED30, NKAPL, NUP62CL, PSG2, PTPN2, RWDD2A, SPG7, TMEM51, ZNF197

Column: mmc2.xlsx-Table_S6-Unnamed_1047
Genes (10): ARL5B, INCENP, KIF9, KRTAP20-3, LUM, PACRGL, PCDH7, RNF144A, TRIM37, UQCC1

Column: mmc2.xlsx-Table_S6-Unnamed_1048
Genes (10): ABCC8, ATM, CT83, LRRTM3, NBPF4, PEX11G, SLC23A1, USP6, WDR4, ZNF449

Column: mmc2.xlsx-Table_S6-Unnamed_1049
Genes (9): GREM1, KL, LMOD2, MICU3, MYO1D, PROKR2, UTP15, ZAR1L, ZNF808

Column: mmc2.xlsx-Table_S6-Unnamed_1050
Genes (10): ATP6V1G1, DEFA6, MACROH2A2, SLC60A1, SMPD3, SPINK14, SUCLA2, TMEM237, ZNF630, ZNF658

Column: mmc2.xlsx-Table_S6-Unnamed_1051
Genes (10): ADAMTS13, AGPAT1, MLLT3, MS4A7, PSMA4, TENM4, TP53INP1, VHLL, WDR89, ZNF837

Column: mmc2.xlsx-Table_S6-Unnamed_1052
Genes (10): FAP, NKIRAS1, PDE6A, RPS23, SEMG1, SMYD1, SQLE, WDR37, WDR5B, ZNF197

Column: mmc2.xlsx-Table_S6-Unnamed_1053
Genes (10): ARL17B, DNAJB4, FILIP1, IFNA14, POU4F2, SERPINH1, SLF1, TMEM87A, TRIM37, UGT1A1

Column: mmc2.xlsx-Table_S6-Unnamed_1054
Genes (10): CASKIN1, CKS1B, COL25A1, KRTAP19-5, NSRP1, OR1I1, POU1F1, SLC25A12, SNED1, USP6

Column: mmc2.xlsx-Table_S6-Unnamed_1055
Genes (9): B3GALNT1, GARIN1A, GLI1, LMAN1L, OR14C36, RHEB, SLIRP, SURF4, ZSCAN12

Column: mmc2.xlsx-Table_S6-Unnamed_1056
Genes (10): CHRNE, CITED1, IHO1, LHX9, NDUFAF1, PRSS16, TMEM237, TMEM41A, VAX1, ZP2

Column: mmc2.xlsx-Table_S6-Unnamed_1057
Genes (9): AFG2A, ALG14, CLDN2, COQ2, IFT140, LIPH, NAF1, SPATA17, WDR89

Column: mmc2.xlsx-Table_S6-Unnamed_1058
Genes (9): ARSJ, ATPSCKMT, CFAP46, EBF3, FKBP7, POLD3, WDR5B, WWP2, ZNF250

Column: mmc2.xlsx-Table_S6-Unnamed_1059
Genes (10): ADCYAP1, GPX5, HEATR5B, HOXD3, OR5C1, TMEM87A, TNS4, TXNL1, UBE2G1, ZNF555

Column: mmc2.xlsx-Table_S6-Unnamed_1060
Genes (10): APOBEC4, CXXC1, DDO, FIGN, GSTM4, GUF1, NETO2, SLC25A12, STOM, ZC3H6

Column: mmc2.xlsx-Table_S6-Unnamed_1061
Genes (10): ARL9, C1QL1, PPP5C, PSMA8, RAI2, SCN11A, SERP2, SLC26A4, SLC35E3, ZSCAN12

Column: mmc2.xlsx-Table_S6-Unnamed_1062
Genes (9): CALHM4, DRGX, HDAC2, NDUFAF4, PRKX, TENT5B, TMEM41A, ZNF169, ZNF740

Column: mmc2.xlsx-Table_S6-Unnamed_1063
Genes (9): AFG2A, COL8A2, MAP3K13, MRPL15, PAGE5, PGPEP1L, RHBDD1, SEZ6, TMTC3

Column: mmc2.xlsx-Table_S6-Unnamed_1064
Genes (10): ARHGEF39, CCDC141, CCDC59, F8, MAS1L, RBL1, RTKN2, TNFRSF10B, WWP2, ZNF621

Column: mmc2.xlsx-Table_S6-Unnamed_1065
Genes (9): DND1, PCSK4, PRDX1, TFCP2L1, TMEM123, UBE2G1, UNC5C, ZNF791, ZSCAN9

Column: mmc2.xlsx-Table_S6-Unnamed_1066
Genes (10): EML5, GJB2, LMCD1, MFAP3, OR8H1, PHF14, SUCNR1, ZC3H3, ZC3H6, ZKSCAN1

Column: mmc2.xlsx-Table_S6-Unnamed_1067
Genes (9): ELL3, FFAR4, MYORG, PTRH2, RALGAPB, RS1, SLC35E3, TMEM100, UIMC1

Column: mmc2.xlsx-Table_S6-Unnamed_1068
Genes (10): AAMDC, CERK, CFAP74, MAPK8IP1, PRKX, TACR1, TMPRSS12, USP16, XPO4, ZKSCAN3

Column: mmc2.xlsx-Table_S6-Unnamed_1069
Genes (10): ADAMTS19, CWF19L1, FZD4, HECW2, HPGDS, IFT46, PPP1R9B, TMTC3, UGT2B7, ZNF460

Column: mmc2.xlsx-Table_S6-Unnamed_1070
Genes (9): CIRBP, CST11, DNAJC15, GGH, OR13C2, RTKN2, SERPINB4, TMEM225, ZNF80

Column: mmc2.xlsx-Table_S6-Unnamed_1071
Genes (9): CXCL11, CYP11A1, DCAKD, GTPBP10, NFASC, PCDHGA1, SCD5, SPRTN, ZNF365

Column: mmc2.xlsx-Table_S6-Unnamed_1072
Genes (10): ADGRG6, ARL8A, ATP2A3, CCL11, CNTLN, PCDHGA2, PGK2, VASH2, ZNF470, ZNF791

Column: mmc2.xlsx-Table_S6-Unnamed_1073
Genes (9): AAR2, DLL1, DUSP6, GALK2, MRPL44, NSD2, PHF14, PPFIBP2, SEH1L

Column: mmc2.xlsx-Table_S6-Unnamed_1074
Genes (8): APOLD1, CWC27, ESYT2, GPR141, LDHAL6B, NLRP14, RALGAPB, RPL15

Column: mmc2.xlsx-Table_S6-Unnamed_1075
Genes (10): BCAT1, CCNI2, CERS4, DNASE1L2, NPHS1, PNMA5, SYT10, TTC21B, XPO4, ZC2HC1C

Column: mmc2.xlsx-Table_S6-Unnamed_1076
Genes (10): COXFA4L2, KCNK9, MOK, NTS, OR5J2, PPP1R9B, RNF38, RPA3, SH2B3, SLC10A7

Column: mmc2.xlsx-Table_S6-Unnamed_1077
Genes (9): APLF, GPR135, PABPN1L, PAX8, PHYH, SLC26A1, TUBGCP2, ZNF486, ZNF80

Column: mmc2.xlsx-Table_S6-Unnamed_1078
Genes (10): GUCA1C, LGALS8, LLGL1, OAZ3, SLC4A10, TADA2A, TFRC, WDHD1, ZNF365, ZNF8

Column: mmc2.xlsx-Table_S6-Unnamed_1079
Genes (10): CAMTA1, DNAJB8, EPHA10, H4C4, KIAA1586, PABIR1, PCDHGA2, SLC26A9, SST, TIMM17A

Column: mmc2.xlsx-Table_S6-Unnamed_1080
Genes (10): DIAPH2, FREM1, GJB6, LILRA3, MCPH1, NUDT12, SEH1L, ST6GAL2, SYT8, UBTFL1

Column: mmc2.xlsx-Table_S6-Unnamed_1081
Genes (10): CA8, DGKB, DNAAF4, EPS8, GET1, PFDN4, PIGZ, PRSS48, RPL15, TCAF2

Column: mmc2.xlsx-Table_S6-Unnamed_1082
Genes (10): HPDL, NID2, PCDHB11, RTN1, SLITRK2, TFAP2E, TTC21B, TXNDC16, VAX2, ZNF320

Column: mmc2.xlsx-Table_S6-Unnamed_1083
Genes (8): DNA2, GABRA1, GPM6B, IFT20, KLHL12, NIPSNAP3A, SLC10A7, ZBTB24

Column: mmc2.xlsx-Table_S6-Unnamed_1084
Genes (10): CAPNS2, CC2D2A, HOXD13, METTL1, OR9Q1, PEX10, PTBP1, TKTL2, TUBGCP2, ZNF223

Column: mmc2.xlsx-Table_S6-Unnamed_1085
Genes (10): BTBD8, CHRNB3, CRP, FDX1, GPR52, OR2B2, TMEM234, UFD1, WDHD1, ZNF682

Column: mmc2.xlsx-Table_S6-Unnamed_1086
Genes (10): ALDH1B1, CYP26A1, FCAMR, MINDY2, OR13C9, OR1K1, PABIR1, RAD51C, SNW1, TEX15

Column: mmc2.xlsx-Table_S6-Unnamed_1087
Genes (8): APOBEC1, CASP2, CRIPT, INS-IGF2, MMP14, MYOM1, SLC4A11, SYT8

Column: mmc2.xlsx-Table_S6-Unnamed_1088
Genes (8): GET1, HTRA1, IFNA17, MAB21L1, MAPK15, MICOS10, RBFOX3, ZNF517

Column: mmc2.xlsx-Table_S6-Unnamed_1089
Genes (8): CORO2A, GABRA5, LRRC17, OR6C68, RAD51AP1, SPANXN5, ZNF320, ZNF782

Column: mmc2.xlsx-Table_S6-Unnamed_1090
Genes (8): DYNC2LI1, ERH, MCU, NYNRIN, OR6C75, SLC25A21, TMEM92, ZBTB24

Column: mmc2.xlsx-Table_S6-Unnamed_1091
Genes (7): CC2D2B, ELOVL4, LCOR, PCDHGA8, SUGCT, ZNF223, ZNF546

Column: mmc2.xlsx-Table_S6-Unnamed_1092
Genes (7): FBXO27, GAN, IGSF21, MYF5, PTER, ZNF682, ZSWIM4

Column: mmc2.xlsx-Table_S6-Unnamed_1093
Genes (7): CDK12, COQ7, NHLH2, PRB4, RAD51C, RPS6KA4, ST8SIA4

Column: mmc2.xlsx-Table_S6-Unnamed_1094
Genes (7): BPIFB2, CDK6, DPP8, EXOC3L4, FGF10, MMP14, RPAP2

Column: mmc2.xlsx-Table_S6-Unnamed_1095
Genes (7): DNAJC8, OR10T2, PI15, SEC61A1, SH2B2, SLC13A3, ZNF517

Column: mmc2.xlsx-Table_S6-Unnamed_1096
Genes (7): ABCA10, BARD1, FUT6, RRP1B, WDR33, ZNF107, ZNF782

Column: mmc2.xlsx-Table_S6-Unnamed_1097
Genes (7): B3GALNT2, OR52N2, R3HDML, RORC, SUMO4, TMEM92, ZFP28

Column: mmc2.xlsx-Table_S6-Unnamed_1098
Genes (7): ADAMTS5, DOCK7, GSG1, PPP1R3G, TSFM, ZNF385C, ZNF546

Column: mmc2.xlsx-Table_S6-Unnamed_1099
Genes (7): ACCS, COL23A1, KRTAP4-5, TBC1D12, TIFA, TRDMT1, ZSWIM4

Column: mmc2.xlsx-Table_S6-Unnamed_1100
Genes (7): ARHGAP29, CCDC160, CIMAP1D, H3-3B, LLPH, MMP26, NHLH2

Column: mmc2.xlsx-Table_S6-Unnamed_1101
Genes (7): BCL2L15, CCDC138, DLGAP3, FEZF2, GPR158, S100A7A, TMEM255A

Column: mmc2.xlsx-Table_S6-Unnamed_1102
Genes (7): AIRE, EXOC3L4, IFT74, LCE3D, MROH1, OR56B4, RPL34

Column: mmc2.xlsx-Table_S6-Unnamed_1103
Genes (7): ABRACL, CACNA1G, DNAI2, LRP8, SLC13A3, SOD3, U2AF2

Column: mmc2.xlsx-Table_S6-Unnamed_1104
Genes (7): CRYGD, LIF, PFDN6, PIN4, PTPN1, SYNM, TDRD5

Column: mmc2.xlsx-Table_S6-Unnamed_1105
Genes (7): ATXN2L, GRXCR2, ISCU, MCCC2, MEX3B, SFTPA2, WDR33

Column: mmc2.xlsx-Table_S6-Unnamed_1106
Genes (7): BTG1, CRACR2B, FAM227A, GABRB1, VPS37D, ZFP28, ZNF10

Column: mmc2.xlsx-Table_S6-Unnamed_1107
Genes (6): ANO1, CEP57L1, KPNA5, RPL18, ZNF595, ZRANB3

Column: mmc2.xlsx-Table_S6-Unnamed_1108
Genes (6): ATXN3, BARX2, DIS3L, HNF1B, TBX15, TSFM

Column: mmc2.xlsx-Table_S6-Unnamed_1109
Genes (7): FGGY, GLB1L, SLC25A53, SPINK1, TRDMT1, UBE2E3, WASHC3

Column: mmc2.xlsx-Table_S6-Unnamed_1110
Genes (6): BTN1A1, CIMAP1D, FCGR2B, MCM5, RGN, SANBR

Column: mmc2.xlsx-Table_S6-Unnamed_1111
Genes (7): CLDN10, HSPB3, NUP155, PRSS21, PTCD2, S100A7A, SCT

Column: mmc2.xlsx-Table_S6-Unnamed_1112
Genes (7): AIRE, BTBD8, FRG1, IRGQ, PTGR1, TMEM63C, VWC2L

Column: mmc2.xlsx-Table_S6-Unnamed_1113
Genes (7): CCT5, CFHR4, OR8B8, PDE6C, SELENOP, U2AF2, ZNF442

Column: mmc2.xlsx-Table_S6-Unnamed_1114
Genes (7): ADORA1, CEL, CYP3A4, INMT, PTPN1, RASSF8, RPS2

Column: mmc2.xlsx-Table_S6-Unnamed_1115
Genes (7): ASIC2, HBP1, NPTXR, NXT1, SFTPA2, TAAR2, TRMT6

Column: mmc2.xlsx-Table_S6-Unnamed_1116
Genes (7): EXOG, KRTAP13-2, MPPE1, PITX1, VPS37D, WDR41, WFDC11

Column: mmc2.xlsx-Table_S6-Unnamed_1117
Genes (7): AKR1C4, CYYR1, DHRS9, KRT222, OR1G1, SETMAR, ZRANB3

Column: mmc2.xlsx-Table_S6-Unnamed_1118
Genes (7): AK4, CEP295, CHKA, MEP1B, NANOS1, POT1, TBX15

Column: mmc2.xlsx-Table_S6-Unnamed_1119
Genes (6): ANGPT1, ASAH2, BDH2, DEFB129, ESRP1, TMEFF2

Column: mmc2.xlsx-Table_S6-Unnamed_1120
Genes (7): KLHL32, NEK6, NRN1, SLC25A53, TMEM127, XAGE5, ZNF268

Column: mmc2.xlsx-Table_S6-Unnamed_1121
Genes (7): B3GALT2, DAB2IP, FAM20A, FGF9, GMNN, LOXL3, RGN

Column: mmc2.xlsx-Table_S6-Unnamed_1122
Genes (7): DNAAF6, EGR2, PTCD2, SLC25A48, TLR6, UBE2D4, ZNF550

Column: mmc2.xlsx-Table_S6-Unnamed_1123
Genes (6): CRYGB, MLH1, PRKAA2, RTN3, TMEM63C, WDR88

Column: mmc2.xlsx-Table_S6-Unnamed_1124
Genes (7): CLDN16, FSIP1, FXN, GPR15, LZIC, ZDHHC21, ZNF442

Column: mmc2.xlsx-Table_S6-Unnamed_1125
Genes (7): CAMKMT, EIF2S1, FAM227B, IQCH, PXDNL, RASSF8, WDR93

Column: mmc2.xlsx-Table_S6-Unnamed_1126
Genes (6): EXOSC2, HBP1, KLHL30, NCAPG2, OR8A1, OXSM

Column: mmc2.xlsx-Table_S6-Unnamed_1127
Genes (6): LAMB3, NPL, SPINT3, SRSF7, STH, WDR41

Column: mmc2.xlsx-Table_S6-Unnamed_1128
Genes (7): ATOH8, FAM162A, ITGA7, NR4A2, OR1G1, OR2G3, ZNF77

Column: mmc2.xlsx-Table_S6-Unnamed_1129
Genes (7): ABCC2, GPHA2, MTIF3, NANOS1, PIPOX, RARS2, WDR87

Column: mmc2.xlsx-Table_S6-Unnamed_1130
Genes (7): AURKC, CDH26, CIMIP4, IL1RAP, LACTB2, ONECUT2, TMEFF2

Column: mmc2.xlsx-Table_S6-Unnamed_1131
Genes (7): ATE1, CCL27, ENOX1, FANCC, IL7, MKKS, XAGE5

Column: mmc2.xlsx-Table_S6-Unnamed_1132
Genes (7): FAM20A, GAS1, HIC1, MRPL57, NKAIN3, TGFB2, USP49

Column: mmc2.xlsx-Table_S6-Unnamed_1133
Genes (7): CRISP2, DNAAF6, EPGN, KNL1, MB21D2, OR2F1, SLITRK3

Column: mmc2.xlsx-Table_S6-Unnamed_1134
Genes (6): CYP51A1, MSH4, OR5H1, PRKAA2, SLC25A2, TLR7

Column: mmc2.xlsx-Table_S6-Unnamed_1135
Genes (7): ALLC, CLCA2, CRABP2, EAPP, H3C1, MAST4, ZDHHC21

Column: mmc2.xlsx-Table_S6-Unnamed_1136
Genes (7): CALCRL, HAUS2, KRTAP12-2, PPEF1, TLCD3A, TMEM107, WDR93

Column: mmc2.xlsx-Table_S6-Unnamed_1137
Genes (6): ITGAE, MITF, NCAPG2, RCN1, WFDC6, XDH

Column: mmc2.xlsx-Table_S6-Unnamed_1138
Genes (6): ADAT1, ATP23, CD276, CENPL, PGLYRP2, SLC25A18

Column: mmc2.xlsx-Table_S6-Unnamed_1139
Genes (6): ANXA13, C2CD4C, FAM162A, GGACT, SLC5A10, TSPEAR

Column: mmc2.xlsx-Table_S6-Unnamed_1140
Genes (6): LBP, PLPPR3, PPP1R14D, RXFP3, TAS1R3, WDR87

Column: mmc2.xlsx-Table_S6-Unnamed_1141
Genes (7): ANKRD18A, CSRP2, DYNAP, KRTAP4-3, NUCKS1, ONECUT2, SCN1A

Column: mmc2.xlsx-Table_S6-Unnamed_1142
Genes (7): CBLL2, CCL27, CHST6, DQX1, FBP2, UBLCP1, ZNF432

Column: mmc2.xlsx-Table_S6-Unnamed_1143
Genes (7): CECR2, DYNLT2B, FSCN2, HEXIM1, PTPRB, RHBDL3, TGFB2

Column: mmc2.xlsx-Table_S6-Unnamed_1144
Genes (7): A1CF, EFTUD2, OR8G5, RASD2, SLITRK3, TBC1D24, VPS41

Column: mmc2.xlsx-Table_S6-Unnamed_1145
Genes (6): IFNB1, MED15, MMUT, PRL, TRIM61, ZNF43

Column: mmc2.xlsx-Table_S6-Unnamed_1146
Genes (6): H3C1, LONRF3, MYOZ1, PLCL1, PPM1J, ZNF404

Column: mmc2.xlsx-Table_S6-Unnamed_1147
Genes (7): DNASE2B, ERLN, PDZD7, TMEM107, TRMT5, VWC2, WFDC12

Column: mmc2.xlsx-Table_S6-Unnamed_1148
Genes (6): CSF2, DNAL4, GASK1A, NUDT8, OLR1, XDH

Column: mmc2.xlsx-Table_S6-Unnamed_1149
Genes (7): ATP9B, CDC42BPG, IGSF11, IZUMO4, PGLYRP2, TMEM45A, UBXN2A

Column: mmc2.xlsx-Table_S6-Unnamed_1150
Genes (6): C6, CD300LD, NPHP4, RAD21L1, TSPEAR, WDR17

Column: mmc2.xlsx-Table_S6-Unnamed_1151
Genes (6): CCDC177, ERRFI1, LSM1, PDE6H, PPP1R14D, SAXO2

Column: mmc2.xlsx-Table_S6-Unnamed_1152
Genes (7): BCO2, LTBR, MFNG, OR4C12, PCLO, SCN1A, SETBP1

Column: mmc2.xlsx-Table_S6-Unnamed_1153
Genes (7): CHST6, DEFB109B, DPY19L2, EMC6, GFRA4, TFPI2, VSIG10

Column: mmc2.xlsx-Table_S6-Unnamed_1154
Genes (7): ABO, GPNMB, MIOS, MMP20, NDFIP2, PTPRB, WNT2

Column: mmc2.xlsx-Table_S6-Unnamed_1155
Genes (7): A1CF, FJX1, OR13H1, PACSIN3, PAPPA2, PROM1, PRSS35

Column: mmc2.xlsx-Table_S6-Unnamed_1156
Genes (7): KLF17, MAP10, MAP2K6, OR51L1, SCIN, SLC22A3, TRIM61

Column: mmc2.xlsx-Table_S6-Unnamed_1157
Genes (7): ADAM12, BCL2L14, CBX8, FSTL5, GPX8, MYOZ1, PIAS4

Column: mmc2.xlsx-Table_S6-Unnamed_1158
Genes (7): ASPDH, CYP2C9, ERLN, FAM228A, METTL21A, NR1I2, TOR1A

Column: mmc2.xlsx-Table_S6-Unnamed_1159
Genes (5): ACO1, ERG, GUCY2F, MAN1A2, NTSR2

Column: mmc2.xlsx-Table_S6-Unnamed_1160
Genes (7): ARL6, ECT2L, GCG, IGSF11, KCNK5, MAEL, P2RX4

Column: mmc2.xlsx-Table_S6-Unnamed_1161
Genes (6): C6, CDKL4, CIP2A, NCR2, PLP2, RFX6

Column: mmc2.xlsx-Table_S6-Unnamed_1162
Genes (5): ABCG8, ABHD10, FRS3, OR8J3, ROBO4

Column: mmc2.xlsx-Table_S6-Unnamed_1163
Genes (6): CHRAC1, GSTZ1, JUND, OR4K17, SLCO2A1, XCL1

Column: mmc2.xlsx-Table_S6-Unnamed_1164
Genes (6): DCTD, LRR1, OR10G4, SAXO2, SLC25A34, TEDDM1

Column: mmc2.xlsx-Table_S6-Unnamed_1165
Genes (5): PCLO, PLEKHA7, PPP2R3B, RASL10B, TIMM23B

Column: mmc2.xlsx-Table_S6-Unnamed_1166
Genes (6): CALR3, GFRA3, GFRA4, GJA10, GNPNAT1, OR6S1

Column: mmc2.xlsx-Table_S6-Unnamed_1167
Genes (6): ATP2C2, COL2A1, FNDC8, HOMEZ, TMEM192, WNT2

Column: mmc2.xlsx-Table_S6-Unnamed_1168
Genes (6): BMPR1B, ERVW-1, HARBI1, IQCF2, LNPK, PAPPA2

Column: mmc2.xlsx-Table_S6-Unnamed_1169
Genes (6): ABHD6, EYA3, HSD17B1, MANSC4, SLC22A3, ZNF570

Column: mmc2.xlsx-Table_S6-Unnamed_1170
Genes (6): GPX8, HOXA1, KIF26A, NCAN, PEX7, POLR2C

Column: mmc2.xlsx-Table_S6-Unnamed_1171
Genes (6): DNAJB11, NAALADL2, PRSS1, RIDA, TLE3, VRK2

Column: mmc2.xlsx-Table_S6-Unnamed_1172
Genes (6): ANGEL2, FAM228A, HFE, SERPING1, SLC45A3, TEX9

Column: mmc2.xlsx-Table_S6-Unnamed_1173
Genes (6): CNNM4, GUCY2F, LSP1, MEST, NEUROD4, TMEM222

Column: mmc2.xlsx-Table_S6-Unnamed_1174
Genes (6): GCG, HELLS, MYOZ2, NIPSNAP3B, SLC16A3, STX5

Column: mmc2.xlsx-Table_S6-Unnamed_1175
Genes (5): DUSP28, SRPX, TBC1D13, TTC39B, UNC13D

Column: mmc2.xlsx-Table_S6-Unnamed_1176
Genes (5): LEAP2, NDUFA12, OR4F6, TCF25, ZNF592

Column: mmc2.xlsx-Table_S6-Unnamed_1177
Genes (5): HOXB9, PATE1, PI4KB, PTPRO, SIPA1L1

Column: mmc2.xlsx-Table_S6-Unnamed_1178
Genes (5): CLDN12, EPHA6, OR5M8, RBCK1, ZNF467

Column: mmc2.xlsx-Table_S6-Unnamed_1179
Genes (5): GPR101, PTPMT1, RAB12, SZT2, ZSWIM8

Column: mmc2.xlsx-Table_S6-Unnamed_1180
Genes (5): OR10G2, STK11IP, TMEM117, UPF1, ZNF615

Column: mmc2.xlsx-Table_S6-Unnamed_1181
Genes (5): GARIN5B, IL36G, POC5, RNF167, ZYX

Column: mmc2.xlsx-Table_S6-Unnamed_1182
Genes (5): EXPH5, KATNA1, POU3F2, YPEL3, ZNF385A

Column: mmc2.xlsx-Table_S6-Unnamed_1183
Genes (5): CCIN, CIAPIN1, FMO2, TOP3A, TSC2

Column: mmc2.xlsx-Table_S6-Unnamed_1184
Genes (5): CEP104, MFSD6L, MUC16, TSPO, ZBTB17

Column: mmc2.xlsx-Table_S6-Unnamed_1185
Genes (5): HECW1, HMGN5, NUBP2, TP53I11, ZNF175

Column: mmc2.xlsx-Table_S6-Unnamed_1186
Genes (5): AFDN, FOXG1, PKP1, SELPLG, TAGLN

Column: mmc2.xlsx-Table_S6-Unnamed_1188
Genes (5): CRX, KCNK18, NHLRC2, RINL, YIPF3

Column: mmc2.xlsx-Table_S6-Unnamed_1189
Genes (5): DENND2A, GPR87, NASP, PNPLA6, SEMA4A

Column: mmc2.xlsx-Table_S6-Unnamed_1191
Genes (5): C1QL3, MET, SCAF1, TBCK, TMEM91

Column: mmc2.xlsx-Table_S6-Unnamed_1193
Genes (5): ADGB, DENND3, SCRN3, STAT1, VRK1

Column: mmc2.xlsx-Table_S6-Unnamed_1194
Genes (5): FGF12, GP2, GTF2B, SLC19A1, TYMP

Column: mmc2.xlsx-Table_S6-Unnamed_1195
Genes (5): CLDN22, DPYS, F11R, SLC45A4, ZBP1

Column: mmc2.xlsx-Table_S6-Unnamed_1197
Genes (5): AKR1D1, GRIN2B, PARPBP, TAGLN2, UBXN11

Column: mmc2.xlsx-Table_S6-Unnamed_1198
Genes (5): CYS1, HPS6, NAA11, TBL1X, WRAP53

Column: mmc2.xlsx-Table_S6-Unnamed_1199
Genes (5): DMAP1, KISS1, LIN54, SCAND1, ZNF692

Column: mmc2.xlsx-Table_S6-Unnamed_1200
Genes (5): CERS6, CNOT6, NDUFA5, TACC3, ZNF282

Column: mmc2.xlsx-Table_S6-Unnamed_1201
Genes (5): RND1, TAAR9, TAOK2, TWF2, XCR1

Column: mmc2.xlsx-Table_S6-Unnamed_1202
Genes (5): DHX8, DUS4L, OR1B1, POLR2J, RNMT

Column: mmc2.xlsx-Table_S6-Unnamed_1203
Genes (5): CNP, GRAMD1A, LCA5, OPCML, UBL5

Column: mmc2.xlsx-Table_S6-Unnamed_1205
Genes (5): IFT57, KRT83, PLOD3, RPS25, SMAP2

Column: mmc2.xlsx-Table_S6-Unnamed_1206
Genes (5): IL23R, MAN1B1, PPM1E, RAD51B, SLC44A2

Column: mmc2.xlsx-Table_S6-Unnamed_1207
Genes (5): CCSER1, CNOT9, KLK4, LRG1, WHR1

Column: mmc2.xlsx-Table_S6-Unnamed_1208
Genes (5): PRELP, RNF185, RPE65, SERPINB2, SLC35H1

Column: mmc2.xlsx-Table_S6-Unnamed_1209
Genes (5): ANKRD34C, CCL18, ROMO1, RWDD2A, SMARCD3

Column: mmc2.xlsx-Table_S6-Unnamed_1211
Genes (5): DEFB114, IGF2BP3, PAGR1, SFXN5, ZNF688

Column: mmc2.xlsx-Table_S6-Unnamed_1212
Genes (5): PACRGL, PSTPIP1, RLN2, TMEM259, TMEM26

Column: mmc2.xlsx-Table_S6-Unnamed_1213
Genes (5): PEX11G, RAD18, TRPC4AP, UBD, YDJC

Column: mmc2.xlsx-Table_S6-Unnamed_1215
Genes (5): CENPO, NHLRC1, ORAI2, SLC4A2, SLC60A1

Column: mmc2.xlsx-Table_S6-Unnamed_1216
Genes (5): CCNB3, GJB4, TNFSF13B, VHLL, VRK3

Column: mmc2.xlsx-Table_S6-Unnamed_1217
Genes (5): AADACL3, DAPK2, GTF3C1, NKIRAS1, PDE3A

Column: mmc2.xlsx-Table_S6-Unnamed_1218
Genes (5): CSHL1, PSMB8, PXDN, SCEL, SLF1

Column: mmc2.xlsx-Table_S6-Unnamed_1219
Genes (5): APOB, COL25A1, CRPPA, XYLT2, ZMIZ1

Column: mmc2.xlsx-Table_S6-Unnamed_1220
Genes (5): ANKRD45, GLIPR1L1, TELO2, XKR9, ZFAND3

Column: mmc2.xlsx-Table_S6-Unnamed_1221
Genes (5): B3GALNT1, HOXD4, INO80B, SH3GLB1, TLE6

Column: mmc2.xlsx-Table_S6-Unnamed_1222
Genes (5): CHCHD6, DNAH3, KIF7, SNRPB2, VAC14

Column: mmc2.xlsx-Table_S6-Unnamed_1223
Genes (5): CAPN13, DDRGK1, MED9, PLA2G3, TRIM8

Column: mmc2.xlsx-Table_S6-Unnamed_1224
Genes (5): ADAMTS10, MAU2, NDUFAF1, SHD, SPNS1

Column: mmc2.xlsx-Table_S6-Unnamed_1225
Genes (5): ALG14, NUMBL, POLR2E, RGS21, SLC9A8

Column: mmc2.xlsx-Table_S6-Unnamed_1226
Genes (5): CFAP46, LRRC25, OR8I2, SLC35C1, ZNF678

Column: mmc2.xlsx-Table_S6-Unnamed_1227
Genes (5): GPR156, KXD1, MAP7D1, RWDD1, SIRT5

Column: mmc2.xlsx-Table_S6-Unnamed_1229
Genes (5): APOH, GUF1, SLC6A6, TMEM175, TSPAN15

Column: mmc2.xlsx-Table_S6-Unnamed_1230
Genes (5): MAGEA4, PPP1R13L, PSMA8, ZNF703, ZNF710

Column: mmc2.xlsx-Table_S6-Unnamed_1231
Genes (5): CLRN1, DRGX, IRAK1BP1, SRGAP2, TMEM9B

Column: mmc2.xlsx-Table_S6-Unnamed_1232
Genes (5): ARIH1, CD1B, NDUFB6, RHBDD1, SLC39A7

Column: mmc2.xlsx-Table_S6-Unnamed_1233
Genes (5): CCDC59, LRP4, PGAP6, SEC22A, TNFRSF8

Column: mmc2.xlsx-Table_S6-Unnamed_1234
Genes (5): HSD3B2, MSMP, RRBP1, TMEM123, VDR

Column: mmc2.xlsx-Table_S6-Unnamed_1235
Genes (5): CHRDL2, MCM3AP, MFAP3, SLC45A1, TUBA1A

Column: mmc2.xlsx-Table_S6-Unnamed_1236
Genes (5): DEFB119, ELL3, PLEKHM2, SCGB1D4, SYK
